Paper: PMC6406877
Source: Rummagene, which extracts columns of genes from supplementary tables. Genes are given as human symbols even where the study used another organism, and not in the table's order.

Column: cells-08-00082.nxml--AQP
Caption: to be phosphorylated themselves in order to become active. As can be seen in **Table 1**  Kinases and phosphorylation sites involved in regulation of mammalian AQP0-9. PKA—protein kinase A; PKC—protein kinase C; PKG—protein kinase G; CK—casein kinases; CaMKII—calmodulin-kinase II; N/A—residue information not available. Phosphorylation of AQP6 has to our knowledge not been identifiedAQP0AQP1AQP2AQP3AQP4AQP5AQP6AQP7AQP8AQP9
Genes (10): AQP1, AQP2, AQP3, AQP4, AQP5, AQP6, AQP7, AQP8, AQP9, MIP
